Paper: PMC12808957
Gene lists read by software from the paper's tables and supplementary files (Rummagene). Names were converted to human gene symbols, whatever the organism studied; row order is not kept.

Column: mmc3.xlsx-TableS2-Table_S2
Genes (921): NT5C2, AADAT, GAB2, RASIP1, FBH1, TCF19, WASHC2C, ELL2, UBA7, SNAP91, ZNFX1, CREB3, CAPN12, ZNF276, BRWD1, CCNL1, BOC, RAP1GAP, SLCO2A1, LCN12, CCDC66, NOTUM, TRIM26, TMEM63C, ITGAM, CXCL6, SLC9A1, COL23A1, DNHD1, FAXDC2, SLC5A9, TADA1, CHRNE, ADIPOR2, TRIM66, TSPAN4, MAP3K10, ACTR1B, TBC1D8, CDADC1, FIBP, ERCC3, TRAF3IP3, CACNA1H, ARSA, HFE, CRMP1, DCP1A, SLC22A31, TFCP2L1, STX4, RRP9, EML4, CDC37L1, SEMA4A, ASAP1, GFPT2, ZNF740, NUP188, ATG4B, TFRC, TRAF1, SVIL, AGAP4, ITPKB, TMEM86B, ACO2, CCHCR1, TXNRD2, CDKN1A, DHCR7, TCP11L2, ACAP1, ADGRD2, SGCG, FRAT1, SLC16A9, BRICD5, SHROOM1, RABGAP1, ZDHHC6, RNF123, JUP, DNAJC13, LMNTD2, RNF5, STK36, A2ML1, TOP1MT, SLC16A11, SZT2, CLECL1, CFAP74, FAM114A2, TBX20, AXIN1, MRE11, PHKB, FLT4, DDB2, SLC13A4, UNC50, KAT8, FCSK, PHIP, IREB2, DGKQ, ZER1, SULF2, CUL9, GTF2I, STARD13, PNPT1, COMMD7, LRRC47, ULK1, FOLH1, HEY2, WDR37, CEPT1, CNTN2, ABCA2, PIM3, PTK2B, DENND3, CRYBG2, TIAM1, GCC2, HLA-DRB5, ANKRD54, MAP3K12, TTC13, MORC2, WDR43, NEK10, BTBD2, TECPR1, DSG1, CDC25B, DNMT1, IFT122, GGA3, RPS6KA4, PARP9, CTC1, CC2D1A, TNKS2, SYTL1, PRIMPOL, USP36, WDR91, PDCD2, TRIT1, ABCC5, TMEM63B, BCAR3, MEI1, HTT, ITPR3, TNXB, ANKRD23, ORC2, RIPK3, SEMA6D, TK1, WDR24, DIP2B, HEATR3, ZC3H7B, MYLK, SEMA6C, ZXDC, AMOTL2, ADRM1, CRAT, EPS15, DDHD2, MAN2A2, ACAP3, MDGA1, PLXND1, TAB1, TUFM, EFCAB13, NID1, RABEP1, ACSS1, CARS1, PTPRH, SPINK5, PIDD1, UNC13D, TMEM39A, BANP, TMEM131L, NUP50, TOP2B, KHK, ACTN3, SLC30A9, ICAM5, KCTD19, NEDD4, TCTN2, GMPPB, SLC11A2, TOP1, KANK1, LDLRAP1, MYH11, SLC22A3, SMPDL3A, WDR27, CASD1, EXOC3L4, TTC38, RETREG2, TRIM38, NOP9, GRK4, ELAC2, GAA, HECTD4, RSPRY1, EMC9, RPS6KA1, NFE2L3, AFF4, RRP12, USP7, COL18A1, HGFAC, TIPARP, ACAD9, NOD1, GTF2H1, ZCCHC2, SLC51B, SVEP1, SLC25A35, ANAPC4, SLC33A2, SH3TC2, NUP160, SEC31B, SEMA4D, DLL1, SIK2, CEP192, CUL4A, ITGAX, ZNF592, SH2D3A, PZP, GPR153, LARGE2, RBPMS, HEATR1, MLXIP, KIF5A, MUC16, PADI4, RBMS1, RFWD3, STK38, FLT3, PLD1, IL18RAP, SCAND1, GBP1, TBCE, BCAM, LLGL2, GOLPH3L, ADARB1, NOTCH1, SMLR1, INAFM2, GSE1, DOP1A, LONP1, FAT4, DDX31, ABO, GPSM1, AMN, PLEC, GBP3, MIER1, VILL, PER1, ABCA6, GPR155, IFT140, SNAPC4, LGR4, STRADB, SLC29A2, PCK1, PNLIPRP2, AP1G2, VPS39, EXOSC9, TEX10, ARHGAP27, CLDN15, CASP7, NBEAL2, EIF2AK4, TNFRSF4, CD163, SCN7A, TRABD, DYNC2I1, NSF, KANSL1, PDLIM5, PTBP3, DRC11, PPP6R2, VCAN, SLC39A8, PNPLA3, TNS1, TCHP, RAD52, SLC41A1, ELMO3, MFSD6, MFSD2A, ARHGEF40, MSMB, ALG12, COL1A1, WDR12, TTC12, DIP2A, SETD6, CD300C, CARMIL1, NQO2, ANKH, IL36R, TOMM70, ZNF512B, MROH6, PRSS8, PPP1R10, DNAJA4, RBM6, CSGALNACT2, ABAT, KDM6B, ERAP1, MTMR11, COQ8A, TSC1, CCDC107, CYP3A5, HIBADH, PRDM2, RILP, PRPF8, MICAL1, TPCN2, HSD17B8, ERGIC1, CTSH, CCDC57, ARHGEF19, CDK10, HEXD, RECQL4, EPHX2, NELFCD, VPS8, FANCG, DPYSL4, CENPU, UNK, ZNF335, NALCN, QRICH2, ANO7, ABCB11, INCA1, PYCR3, NCBP1, PALD1, GNA15, COG4, SETDB2, COL4A4, FARP2, WDR90, DNMBP, STUB1, SNX9, COL4A1, CC2D2A, SGSM3, CASC3, VPS11, PGBD1, CRELD1, SCAF11, CUL1, BTN3A1, MMP9, PLEKHG6, NMT1, IDUA, TONSL, KLHL17, TSC2, MGAM, NCLN, THRAP3, NOS3, HLA-DOB, MYH14, PRR12, CCDC88B, ABCA8, SLBP, EXTL1, USP24, RASA3, TAPBP, ADAM11, TSTD2, CTTN, HAO2, F13A1, SGPL1, GPAT2, HLA-DQB2, MAP7D1, ARAP1, SIRAL2, GGT5, TRMT61B, KANK3, NUP133, NAA25, MDN1, OTUD7B, ATP2C2, DLG5, PARP8, FAM107A, POLR1C, CHRNB1, SMU1, NAGS, ZSWIM8, ADAT2, SKAP1, SH3PXD2A, YY1AP1, DAAM2, MANBA, FURIN, TET2, UBR5, GFM2, TMEM131, SIRT6, RNF141, FBXO7, ASPG, CDH23, CPA4, LGR6, ARHGAP45, PPID, TFAP2B, SNX4, SPTB, ZNF333, OSMR, IFT172, SLC39A13, GPATCH1, TRIM27, MYH7B, FBXW8, LIPN, LAMC2, TRPV6, FANCA, CCDC27, USP20, ITIH4, MCUB, AKR1B10, ANKMY2, PAXX, SLC25A24, UBLCP1, TENT4A, TRIM47, BEND7, UBN1, SULT1A1, WHR1, MIB2, RPIA, RCC2, GTPBP4, FGD3, PAQR3, PADI1, BICDL1, NPR2, PTPN14, SLC38A2, ANKRD9, FAM13A, WASHC1, NPC1, GYS2, SLC1A5, VPS9D1, SPAG9, SPTBN5, AFDN, NPEPL1, WDR48, IRAK1, FAHD2B, METTL2B, TAPBPL, CTDP1, HINT3, ITGB8, UTP20, INPP5B, TF, CANT1, PLXNA1, ARHGAP18, BTN3A2, EDC4, CHTF18, TPCN1, UAP1L1, ASB1, HK1, CD177, CDCA7L, AUP1, ESYT3, NT5DC1, CYP4V2, INTS8, GPAM, TACC3, WHRN, YARS2, STAT2, IGSF9, SPEN, GOLGA8A, STX2, MYO10, MAP3K3, OSBPL2, PKN2, GSAP, SEMA3A, ADSS2, C8B, AKAP10, CLTCL1, ZFYVE16, WDR55, CACNA1I, HOXD1, WWP1, XAB2, PLEKHN1, PBX2, FANCL, MEGF6, SEC23IP, GSDMC, HAL, ITGA1, XRCC1, TRIOBP, VWA8, COPA, BRD3OS, RFC5, NSUN2, TCP11L1, WBP4, MAEA, FHOD3, TDRD10, VARS2, PEX6, NUDT17, UVSSA, REV1, LPIN3, CPD, RRBP1, CBARP, LRP5, ITGA11, MISP3, SYNRG, C8G, SFI1, SMG1, MTHFR, NLRC5, APBA3, MAN2C1, ANKLE2, PHF20L1, GSTT2B, MINDY1, DENND4B, ATP10A, HYI, ADCY3, DPH7, RELA, RNF44, PER2, ABCA1, SNX13, KALRN, CADM3, LRCH4, ASB15, FAM110D, MXRA8, KYAT3, ADAM19, LAMA5, SIDT1, MAPK15, IL17RA, ACP6, IPO8, TRPC4AP, SBNO2, FGFRL1, CTSA, SGIP1, CLCN6, CAD, CDC42BPA, PYGB, LARP4B, CEP164, INTS14, IRAK1BP1, COL5A2, PLB1, MS4A12, KRT31, EDA2R, FGF3, HIP1R, IGF2R, GNL3, PLEKHH3, METAP1, COL21A1, XPO7, FAM194C, PDCD11, CASKIN2, DOC2A, ESYT2, GMIP, RNF213, ADAMTS7, DAGLB, ABCA3, TBC1D14, COG6, BBS7, ENTPD7, ZFC3H1, ASPSCR1, DDX27, HLA-C, EZH1, MAPK12, QSOX2, PLA2G7, KLHL27, CLCNKA, STAB1, OTUD4, CEP104, FTSJ3, REXO1, CLCNKB, C1orf167, FASN, RARS2, MADD, PRDM15, HSD17B13, TMEM63A, GSDMB, LSM14B, CROCC, MMUT, POLDIP2, ICAM3, ZNF143, HLA-G, MAP1LC3A, EVPL, GSS, HLA-DQA2, AHCYL2, SUDS3, BAIAP2L2, ZNF436, MROH1, PSD4, H6PD, CYP2D7, VPS33B, MUC5AC, SLC22A5, TMPRSS9, AP5B1, YEATS2, ZNF266, BCLAF3, INSYN1, GIGYF1, KIF25, IPPK, SYTL4, DIS3L, STRIP1, HECTD1, ITGA2B, RPA2, CYP4F12, TDRD7, DRICH1, ZNF391, CDAN1, SGSM2, OSBPL7, STARD10, SLC7A5, MS4A4A, YTHDC2, INPP5E, KCNH2, PDE8B, ADAMTS18, VIPR1, PEX1, PTPN1, PTPRB, TCEA2, C3orf62, CISD3, HLA-A, TYMS, PPP1R15A, TRIM31, IL3RA, SH3GL1, DOK7, IRF1, ATP8B2, TEX19, F12, SLC15A4, EDEM3, C9orf72, TRIM21, TBX1, AFF1, C9orf43, STAT6, AP4M1, BTN2A2, ADAMTS10, COL17A1, FARP1, TMPRSS6, BNIPL, BTBD16, WDR41, LPCAT1, ENOSF1, NPR1, ATG16L1, LILRB5, PRRC2C, TRMO, APOB, IRF6, ENPEP, NAE1, SEC24C, NT5DC3, TMEM52, HLA-DQA1, DCP1B, BPGM, MAST2, SLC17A3, BAZ1B, SFXN2, PRPF4, MAMSTR, SNAI2, YDJC, MAP3K6, ADSS1, MTERF3, LRRC56, PPP2R1B, ANAPC2, ADAMTS13, ANGEL1, CLCN7, TRAPPC13, SLC12A9, CDK11B, IGHMBP2, ZDHHC19, COL2A1, EXOSC10, ZC3H3, CKAP5, ACYP2, POLR2J, TNS3, NAV2, MICB, GMEB2, IL18R1, SETD1A, CLIC5, DAAM1, TOGARAM2, SAFB, ZNF598, IMPDH2, NOTCH4, LPIN2, STAG3, FAM120B, AKR1A1, SHMT1, NFKBIZ, BTN2A1, SRR, DENND2D, COL7A1, PIEZO1, DXO, CSGALNACT1, DRAM2, SMPD2, ZBTB46, DDX51, CYP4X1, DNAAF9, RBL2, MAP3K1, STAP1, FOCAD, ATP1A3, KIF7, SCAP, CBX2, RIPOR3, UNC13A, USP34, BUD13, KDM1B, ARID2, NAGA, CD72, CASP8, MST1, HLA-DOA, ING5, HPS1, EP400, CCDC125, DNALI1, JAK1, PLCD4, RORC, COL15A1, CC2D1B, TCIRG1, FOXRED1, FAM53C, SIGLEC1, EML3, SLC15A2, DIPK1B, RGL3, METTL17, EPB41, NUAK2, SLC25A1, SLC12A7, TASOR, PSMD2

Column: mmc3.xlsx-TableS2-Unnamed_4
Genes (1100): RRP12, DDHD2, SNX10, ATP6V0A2, XAB2, NDUFA2, SGF29, RGL3, EDA2R, CASP7, CLDN15, STRBP, AGPAT1, ADAM19, PROZ, TLN1, DIP2A, PLEKHM1, UBE3D, GATAD2B, TPCN1, CXCL6, WDR90, CD151, SLC12A7, CLCN6, WFDC3, FBXL16, ARSA, RNF157, GATAD2A, SLC22A31, SNX17, SLC9A4, HEY2, NPC1, MAP2K1, MAPRE3, TSC2, LDLRAP1, DENND4A, GAB2, FAM171A2, CTSZ, EIF4E, SEPTIN3, IL18R1, FASN, FBXO24, PTBP3, ASB1, MECP2, ZBTB26, ERCC3, SGSM2, USP4, GNA15, CASP6, RHOT2, KBTBD2, VTI1A, TUT4, KAT8, COQ8A, PNPLA3, HINT3, CNPY3, CC2D2A, TJP3, EEF1D, ICAM5, CLEC2D, SIN3A, RGMA, CDAN1, ENPEP, MTF1, NADK, LPA, SETD2, NOTCH4, FGFR1, PDCD11, PSMB1, MGAT3, TTC13, ASAP1, TAPBPL, CTC1, SNAPC4, CLIC5, SIDT1, TERB1, CHRNA3, AFF4, LPIN2, OSMR, CCDC134, UBR5, RNF141, FAM162A, PUS10, AQP10, CRMP1, C8B, TBX20, ACP6, IDUA, SRP68, PIDD1, TYMP, SCN7A, SLC7A13, PTK2B, PNLIPRP2, TRIP11, SKIC2, CHMP1A, TOP3A, BCLAF3, CLPTM1L, TGOLN2, COL18A1, ERCC2, NEIL2, BTBD16, STX1B, SMARCD2, SPTBN5, USP37, DRAM2, SGPL1, ARHGEF3, NCLN, RHOA, UNK, ABO, F13A1, MLXIP, POLR2F, SYTL4, IPPK, FIBP, UBA7, ACTN4, RPA2, PADI1, BTN3A1, ORC2, NT5C2, SLC22A4, ZNHIT1, TRPC3, CTDSPL, NR1D1, PXT1, MST1R, PHIP, NCOA7, CNNM2, CDK11B, SCO2, EXT2, ARAP1, ELF1, PRR12, ILDR1, ARL17B, SEMA6D, NDRG2, TEX10, RFWD3, NUP205, DNALI1, PPP1R18, DQX1, PLD1, SLCO2A1, ANKRD52, TRAF1, SIVA1, TMPRSS6, FKBP15, RNF123, PIGQ, PHAF1, OR4A15, AKR1C8, CEP164, DPP7, GSAP, RBM6, EXOSC9, OSBP2, ANKRD36C, SLC25A22, HLA-DRB5, KDM6B, RABEP2, NEK4, CCHCR1, MDGA1, PTPN1, HSD17B13, REV1, SH3TC2, PRR3, KANK3, STAT2, KYAT3, CEP192, DEK, CACNB2, BSN, SMCR8, THEMIS2, TBL2, NSD3, POM121L2, MROH1, TSEN54, MYO10, SLC30A3, NALCN, TENT4A, PTPN9, NR1H3, PIEZO1, MYO1F, MEAF6, TEF, STK24, NADSYN1, ROM1, SHROOM1, TMEM63C, SMG6, SLC17A3, TCF20, THRAP3, PYGM, FES, APEH, ITPKA, ITCH, LILRB5, JAK1, IPO8, AKTIP, FAM194C, PFAS, VPS9D1, SCN11A, CDCA7L, EPS15, TMEM131L, PCBD1, CEPT1, ITGA11, STARD13, CAMKV, ENPP7, PTPN11, ASPG, SNX13, POLR2A, BRD3, CPNE1, FHOD3, LGR4, FAM13A, GBA2, ASH1L, RORC, ACTN3, MYH7B, WASHC1, PKN3, DNAJC13, BRAP, IHO1, AP5B1, CCNA2, HLA-DQA1, EXOSC10, EXOC3L4, TXNRD2, SLC22A3, HLA-A, TFCP2L1, CNTRL, ANAPC2, MMUT, CCDC9B, TPCN2, ING5, UBQLN4, ZNF575, USP34, KCNH2, NELFE, ADAMTS13, CES4A, REEP2, SEH1L, KCTD20, IL17RA, BNIPL, TET2, LEMD2, DDX42, CD72, HNRNPR, ERGIC1, NT5DC2, TJAP1, STXBP1, NAGA, ABCF1, NKAPL, USP35, RECQL4, TFRC, NOS3, SGIP1, TRIM26, EPHX1, RAB11A, SAMM50, CDK10, RHBDD1, RAC1, CRAT, ICA1L, H3-3B, ZNFX1, TRAF7, LONP1, CUX2, DGKQ, ZNF512B, TIGD5, ZHX3, NOXO1, SFXN2, SMG1, RRBP1, CCDC71, LARGE2, ITIH3, TFAP2B, TAOK2, EVPL, TMEM52, ANGEL1, GSE1, IL17REL, DNAAF9, TMEM131, ANKH, SLC24A1, CAMK2G, MSANTD1, BICDL1, QSOX2, AFDN, CUL4A, DDX51, FANCA, YTHDC2, KHK, KLHDC8B, FAM107A, SPAG9, PPIL6, CRYBG2, LSM1, PRPF8, TG, CDHR4, AKAP10, RBMS1, AKNA, ATG16L1, NPEPL1, CHRNB4, AHNAK, MLN, PPP1R16A, CABP4, VIL1, LTBR, PKDREJ, PCID2, ACO2, SELENOO, SEMA4D, TCIRG1, GOLPH3L, EPB41, PLXNA1, FAM120B, CACNA1H, WHRN, SULT1A1, GPSM1, MOB3B, SV2A, KDM3B, DAP3, IL34, ITGAM, ARHGAP39, USP48, THAP4, BOC, TOGARAM2, UNC13D, TFR2, BEND4, NMT1, KLKB1, BMP2K, FRK, SMIM1, RNF213, DDX27, UBE2I, CCDC14, RNF183, FBXW5, TDRD7, LHX3, RTF1, KCTD13, ENSA, CYTH1, PRDM15, MFAP2, HLA-DPB1, GTF2H3, NID1, SLC2A9, PHC1, GLT8D1, SLC25A20, SRR, NSUN2, DCP1B, MAEA, SPEN, YARS2, RAB40C, ARNT, ABCB11, ATF6B, PLCD4, STMP1, GFPT2, KANSL1, CYP2D7, CHRNE, DIP2B, PNPLA2, BBS7, SNX9, NQO2, MSMB, PHF20, CROCC, GTPBP4, ACOX1, GMEB2, MAU2, KAZN, KLHL40, DAAM2, SAPCD2, FBXW8, F2, SPTBN2, PLXND1, HLA-B, ABCA2, ABCC2, SNAP91, PADI4, ETFDH, STAT6, CCDC47, PWWP3A, SLBP, PIK3CB, DEF8, MYH6, MAMSTR, PYROXD2, ITGAX, POLDIP2, SLC7A5, CD300LB, SUGP1, TMPRSS9, ELMO3, PTDSS2, ITPR3, EFEMP2, TRABD, ABHD12, INPP4A, CCDC125, NAA25, MICALL1, GSS, VWA5B2, BICD2, COL23A1, POM121C, GLYR1, GON4L, BCAR3, TICRR, ATP6V0D1, ARHGAP31, KMT2B, HEATR1, E2F4, FBXL19, SBNO2, FTSJ3, GMIP, MS4A12, KIFC2, IREB2, NCAPH2, ORMDL3, TRPC4AP, UBN1, RNF39, INPP5E, TK1, PRRC2C, SEMA3A, SETD1A, PSMB3, GPATCH1, ACSL5, KHNYN, TOP1, SRRT, GPSM3, DNAH1, TMEM33, AADAT, ABCA3, BAZ1B, TCF25, CDC42SE1, CD164, SAFB, TASOR, CRTC2, ZNF646, DNAH2, PLEKHG6, DSG1, MGAM, SGCA, SPATA33, TECPR1, FLT3, MUC1, RMC1, CSGALNACT1, PLEKHN1, SNX4, COL4A1, TF, CTXND2, FLACC1, TMEM219, BTN2A1, TOR1B, NUP133, MST1, TTC31, TCHP, TRPV6, LARP1, EFCAB12, PRKD2, RNF44, PRR35, ICAM3, ALDH2, UBIAD1, CTSH, NAP1L4, WDR6, TRAIP, TBC1D14, PYGB, GJB7, LAMA5, RCCD1, ABCA1, ZBTB4, SH3GL1, TMEM116, TRMO, NUP210L, ANKRD13A, ZBTB32, TMCC2, ZSCAN31, TOP2B, MDN1, CNTN2, REXO1, TRIM65, MASP2, ARHGAP27, WHR1, TRIM73, PHF10, CENPU, MICAL1, SLC12A4, CDKN1A, PARP9, PMPCA, NOD1, PLEKHG4, ACTR1B, LLGL2, MLXIPL, CENPO, TAOK3, MGAT4A, HLA-DQB1, TCP11L2, TUBA4A, MANBA, NRM, ARHGEF19, OSBPL7, HMBS, LINC02210-CRHR1, LGALS8, SCRN3, PHF11, BCL7B, EDEM3, CDC42BPA, SLC41A1, KCTD17, GLYCTK, ZBTB46, SIRT3, PTPRR, SZT2, TKT, ATP2C2, SMPDL3A, PLCD3, FGD3, SPDYA, CERS2, AXIN1, RASA3, BRME1, TUFM, BAIAP2L2, PDLIM5, GTF3C2, ATP10A, DNMT3B, CDC25B, PADI6, STX4, CAD, RASIP1, KPNB1, DENND2D, ITPKB, FURIN, NSF, ZBED4, CTTN, SPECC1, CCDC12, DENND3, CTDP1, NECTIN2, CD163, PTPRU, WDR24, CREB3, TDRD10, NR6A1, NIT2, ZXDC, ITIH1, ZCCHC2, AHCYL2, CAPRIN2, WASF2, TNS1, CANT1, COL2A1, RBM39, NT5DC3, ZNF266, PPP4R3B, RNF115, HK1, IZUMO1, PI4K2B, BRWD1, M1AP, SKAP1, POM121, LRRC74A, ARHGAP33, TUBB1, EML3, BEND7, C19orf47, IRAK1, SEMA6C, PZP, DPEP1, PPL, USP7, CEP104, BRD1, TPM2, SLC9A1, EPB41L2, IP6K2, HPS5, NEDD4, ANKRD36, RNF207, SIRAL2, YES1, MNMIP1, GNL3, FOSL1, HIP1R, GNB1, MON1A, EML4, ANKRD9, HSF1, CHRNA5, ADARB1, MYOCOS, ADSS2, H6PD, LEAP2, HECTD4, MLST8, MAP1LC3A, NAA38, HIF1AN, SLC5A6, RIPOR2, HYKK, KALRN, ARIH2, CYP27A1, CENPQ, CLCNKB, UBE2L3, MYBPC3, MEX3A, ZFTRAF1, ZFYVE9, FGFRL1, ELL2, CPA4, SFMBT1, AMN, NDUFAF1, UNC13A, DIS3L, ZDHHC12, EEF1AKMT4-ECE2, HARS1, COL15A1, SKIC8, LRP5, MPL, PARP8, CASKIN2, EXOC3L1, PHF19, NCOA6, WDR41, PRDM2, C1orf167, NDUFAF6, BPGM, CTSS, CENPX, HLA-DQA2, DPP8, GTF2I, THBS3, NRN1L, CSE1L, LSM14B, JAKMIP3, MADD, TBX10, UROC1, MAP3K3, TMEM97, SLC16A11, TMOD1, SHMT1, ELAC2, RNF5, TNXB, LIMS1, USP36, FAM110D, ASPSCR1, WDR91, HLA-DRB1, SLC39A8, POLR2J, BTN3A2, HSPB7, KCNB1, YDJC, UBXN6, MECR, PPP1R15A, GOLGA8B, SLC15A4, IPO7, GPX1, FLT4, TONSL, MINK1, NT5DC1, RET, SH2B1, RGS3, NUCKS1, EIF1AX, FNDC4, COG6, FUT3, AMOTL2, DDR1, PARP10, LRPAP1, RETREG2, PCK1, TRAF3IP3, HEATR3, ANO7, PTH1R, CSNK1G2, RBL2, IL18RAP, ARHGAP45, GBP3, HLA-DQB2, GPR155, PRRG2, FAM114A2, MAPK8IP2, TMEM94, STAB1, KLHL27, SMU1, DPYSL4, DYNC2I1, IQANK1, BOP1, PRDM16, SLC16A9, DUSP14, TNKS2, RPS6KA4, DAGLB, ABCA6, TTLL4, HGFAC, DAG1, NOTCH1, GFM2, FARP2, PKN2, SANBR, STAU1, NINL, VCP, ACAD10, CARD9, SACS, UVSSA, EZH2, HIGD1C, IP6K3, CARMIL1, SFI1, NOSIP, PRPF4, RARS2, DDB2, ADAMTS7, INAVA, ADCY3, RC3H2, HLA-DOA, CACNA1I, COL11A2, SVEP1, DLG5, RETREG3, DDX31, PPID, RABGAP1, TNS3, ITGB8, GRK4, TP53BP1, KIF5A, ZNF696, COL4A4, HORMAD1, ATXN3, BRD3OS, COMMD4, PBX2, AKR1B10, TYMS, CRELD2, C13orf46, AKR1A1, PPP6R2, PEX6, ESYT2, LPIN3, SIGLEC1, RAD52, MYLK, NPM2, CHD3, CDC37L1, NUP50, CCDC88B, SEC23IP, ACACA, NMB, ABCC5, CATSPERT, NPAS2, RAMP2, TADA2A, EP400, SLC12A9, TNRC6B, IGSF9, PHYHD1, LRRC14, NAV2, DBF4B, MTOR, ABAT, GTSE1, OPRL1, CDADC1, HAL, ALG12, BCKDK, GCKR, GGT5, CFAP74, RGP1, CCDC57, YEATS2, FBXO7, SH3PXD2A, PHETA2, PBRM1, BANP, MCC, SLC35D1, ITGA2B, GPX4, LETM2, NEK10, HIP1, PSMD2, CREB3L3, TBX1, ASB15, TIE1, PLCG1, NFS1, IGF2R, IRAK1BP1, MAPT, BCL7A, SYNRG, KSR2, GFOD2, MTHFR, RAB35, AK9, PLA2G7, IP6K1, QARS1, AFF1, VPS11, ADIPOR2, NFKBIZ, SLC30A9, PYY, TCTA, SEC16A, COL5A2, EFCAB13, SLC25A24, SLC16A3, PIGU, BZW2, CD46, CHAF1A, ZC3H7B, EMILIN3, MUC16, PLEC, COL21A1, XPO1, IGHMBP2, INTS8, IL2RA, KCTD19, ENTR1, SLC15A2, DCAKD, FOCAD, OSBPL2, NOP9, UTP20, TNPO2, ZSCAN25, TNFRSF18, CYP4F12, NCOA4, METTL2B, MTERF3, TRMT61B, SIPA1, CDH23, CHTF18, ZNF276, VRK2, CETP, TTC12, TMEM175, SEPTIN8, SLC22A5, STAP1, STX2, TRUB1, PPIP5K1, RPS6KA1, LRRC36, EDC4, PTPN14, CENPK, ATXN2L, RIPOR3, ITGA1, CASP8, MATCAP1, WNK1, RAB29, TRIM66, ATP2A1, ESYT3, FANCG, TNFAIP1, IKZF3, ADAT2, SETDB2, MNT, CUL9, MRE11, ACYP2, TMEM8B, RAD54L2

Column: mmc4.xlsx-suptable3-Unnamed_2
Genes (1114): RECQL5, BICD2, PGLYRP4, AFF4, SLC25A41, PDE10A, POLE, ZNF496, ABAT, GLMN, BTBD2, ADGRE1, COASY, UPF3B, MRTO4, ZNF512B, MAPKBP1, FARSB, CACNA1B, TMEM143, CDAN1, WDR97, PPP6R2, PANK4, ESYT2, SNAP91, TGOLN2, ENOSF1, AGAP4, DUOX2, METTL3, NFRKB, EPHX2, LPIN1, NELFA, TRPV1, NT5C2, ABCA7, OTOA, R3HDM4, CPLX1, SHOC1, TJP2, ARSA, ANO8, ADCY7, ATP13A4, ENTPD2, SBNO2, C2CD4B, CAPN11, TBC1D20, MUC4, MINK1, STK11IP, SLC19A1, CDH24, HSF2, NIPSNAP3A, NEK3, TMEM128, RAP1GDS1, PDCD2, MAPK12, COL4A4, ASXL1, RRP12, ODAD1, SNX16, TCFL5, RRP36, TRIOBP, IGSF8, SLC2A6, DGKQ, LILRB5, TEAD3, NOMO1, SPINT1, TRPV6, TYMS, PYROXD1, PIK3R5, DPYSL4, SERPINB9, MARVELD1, ACTR1B, AXIN1, OSBPL7, TNS2, SEMA5B, CDH23, SEC16A, C8B, LDHD, TTC5, COL21A1, RIPK3, MAP3K7CL, TRAPPC2, GCC2, DOCK2, COLEC12, FAT1, SPAG8, WDR27, DNAJC13, CSGALNACT2, LAMC2, SPX, IGF2R, ARMC6, ZC3H3, RPIA, GFPT2, GOLGA8M, SIGLEC12, IFT122, LIFR, KRT72, FABP3, TTC21A, KIF7, SASH1, SFXN4, VLDLR, ANAPC4, SEC24C, ARHGAP12, RNF25, CDC20, SLC39A4, COL1A1, PDCD11, SMPD2, WDR91, NOM1, ING5, CRY1, ZFC3H1, ATP1A2, CATSPER4, AMPD2, NAA35, SPTBN5, OVGP1, RECQL4, SP140L, EIF2B2, FAXDC2, INVS, EZH1, MAMDC4, FOXN2, COL4A2, ARG2, BANP, SNAPC4, TIMELESS, CTSW, KHNYN, INPP5E, PDPR, RCBTB1, SLC46A3, TDRD10, MTIF2, STRADB, PDIA2, SLCO4A1, MST1, MTHFR, LDLRAP1, DYSF, DENND4B, BRD3OS, ERCC3, NT5C3A, CDK11B, JAK1, GABRP, SRR, EGFR, FANCL, CHRNE, NOTUM, TAF1B, COG4, FLVCR1, KANK1, OVCH2, MIPEP, SMLR1, NPR1, CFAP46, CCDC57, LMF2, C3orf62, SYNRG, ADGRB1, EME2, RAPGEF4, FAT2, CD300E, IDUA, PBX2, TTC12, ARAP2, MYOM1, HECTD2, PPID, EIF2AK4, PLAT, KIFC2, SMG1, SLC15A2, SGSM2, GARIN5B, SPHKAP, ZMIZ2, WDR37, B4GALNT4, CCM2L, TP53BP1, NBPF11, DOP1A, TRIM45, THG1L, YDJC, REV1, CLIC5, NBEAL2, HSPG2, PLCB2, TAPBPL, IPO8, C6orf89, GNA15, DHCR7, SLC9C1, STARD9, RGN, FBXO7, TRMT2A, HPS1, COPA, MAPK8, VARS2, ZFYVE16, IFRD1, INTS1, ASMTL, TSTD2, CHD6, C20orf96, KALRN, TRAPPC10, FAN1, ZNF143, SYCE1, MGAM, GTPBP4, WDR90, SLC5A6, ANGEL1, MAP3K9, AP1AR, SIRAL2, GOLGA1, GAB2, MAP2K7, PITPNM3, RARS2, HEY2, CEP131, RINT1, GPAA1, CANT1, CLEC1A, VAV2, CDH19, MYLK4, ZDHHC6, CROCC, TENT4A, NOXA1, INPP5B, DOCK1, CC2D1A, PSD4, ALS2CL, BBS9, GPIHBP1, WDR88, WASHC1, ANXA9, EML4, INTS8, PIP4K2A, FUT1, BRICD5, FAM110D, PRDM15, SLC2A10, ORC3, CSGALNACT1, OFD1, CEP192, EDEM3, AHI1, TUB, IL15RA, TLCD3A, TMOD3, KCNH2, MAP3K6, MCOLN2, IL17RA, YAP1, CLECL1, NBPF8, ADAMTS18, AKAP10, ZNF316, PALD1, JAKMIP3, MREG, TMEM63B, NUP85, ZRSR2, SLC25A27, ALG12, DENND3, PDGFRB, XCL2, HNMT, BTN3A1, SLC35B3, LRCH4, CZIB, GPATCH1, TCTN2, C8G, SLC25A34, ZNG1E, CRELD1, DDX51, SLC22A3, DXO, UBA7, ATP2C2, ITGAX, TAF2, MX1, GMIP, KAT8, ARHGEF7, NCLN, ESYT3, BMPR1A, UBE2T, LOXL4, WBP4, HSD3B7, ADIPOR2, PAK5, MDN1, URB1, MPHOSPH8, PSPC1, YTHDC2, LCN8, ITGB2, PNPT1, PLXNA1, HLA-DRB5, IMPDH1, PBDC1, SNX13, NCSTN, IL18RAP, TBCE, RIPOR2, LSS, SULT1A1, DDX31, ADAM19, SLC12A7, POLR2B, NAV2, RECQL, NSUN7, IL17RC, CEP170B, BRAT1, PPIH, NUDT17, KNDC1, ABCA3, MRPS10, MICALL2, GPRIN2, DLG5, NOL6, BOC, STUB1, RABGAP1, AKR1C1, AP1G2, TMPRSS9, TRMT61B, TRIT1, PTDSS2, SLC49A3, CHRD, GSS, TRIM31, UBN1, PNPLA2, TEX10, GBP1, TMEM250, MAMSTR, C1orf174, NOTCH4, GRK4, DAPK1, MCM8, WDR93, TTC16, TOP2B, PLXNB3, KIF19, SGSH, PNPLA3, VWA8, BAIAP3, ELAC2, PSTPIP1, FOXRED1, POC5, IFT74, FYCO1, SETX, TCHP, TRPC4AP, ABCA10, RFC5, GNMT, EXOC3L4, UVSSA, ACAD9, CAMKK1, TEX19, SULF1, SAP130, FAM114A1, CCZ1, LMNB1, LIPA, TAF1C, TMEM191B, MIDEAS, CASP8, GRIN3B, HEXD, VPS33B, SERPINF1, REXO1, POP5, VSTM4, EXOSC9, FLNB, IGSF9B, RNF213, SGF29, ADAMTS2, STK36, CEACAM18, SIGLEC16, ADSS1, UNC13A, MMUT, WDR24, GPSM1, CRAT, PCNX1, VILL, VPS11, ARHGAP40, TBC1D4, MYO7B, DIP2A, ZNF266, MROH8, STKLD1, MEN1, ANAPC2, CCM2, FAM3B, SEC14L1, IRF1, DYNC2I1, TNNI2, FANCG, SPMIP5, PLCD4, ITGA2B, MYH11, FHOD3, EML3, UACA, PCM1, PM20D2, DCST2, PLK5, YY1AP1, PRR12, NAXD, LILRB1, ANKDD1A, PEX1, PMPCA, ITGA1, SHROOM1, ANKRD9, IBTK, IFT27, EMC9, SOS2, DIS3L, PLA2G4F, RHOT2, ATP1A3, PGLYRP3, TSSC4, PLCXD1, NCOA3, GOLGA8A, RAP1GAP, KCNAB1, CCDC188, PHLPP2, SPAG1, SH2D3A, BTNL9, SHC2, CYP4B1, RNF5, ANKRD54, SULT1A2, KYAT3, ALG1, KASH5, SZT2, SHMT1, FBXO43, POLDIP2, ATRN, SYT8, XAB2, IGSF9, PAPSS2, HIP1R, MANBA, LSM14B, WDR75, RORC, TCP11L1, WDR48, CEP164, AKR1B10, QSOX2, UBE4B, RUBCNL, CCDC78, GOLPH3L, PLEKHH3, OBSCN, DHX34, CLDN15, TOMM70, TELO2, SPATC1L, CCDC66, APBA3, CHFR, TOP1MT, ATL3, OSGEP, EFTUD2, ELMO3, SERPINB13, GLB1L2, BICDL2, UNC13D, SMU1, H6PD, GNB3, ACP6, CLTCL1, MROH6, SRPK3, ARRDC2, PJVK, TRABD, MAPK15, TUFM, GBP3, NAPG, SPATA6, KLHL30, MAEA, APC2, HLA-DQA2, CLEC1B, ANO9, PI16, ZXDC, KCNT1, NUP50, ARHGAP27, PEX3, MAN2B2, ASB13, CEP72, ITPR3, PNMT, SPIRE2, HACL2, NSUN2, TBATA, SLC41A1, PLA2R1, WHRN, ZDHHC20, RABEP1, SMPDL3A, F3, XRRA1, SH2D6, CC2D1B, WRNIP1, RETSAT, TFRC, DOP1B, AKR1A1, VPS4B, LMNTD2, WDR46, RRBP1, DRC12, GSTT2B, VSIG10, C22orf42, PKP3, TBX20, TOP3B, MTHFD1L, ELP1, IZUMO1, OSBPL5, SLC30A9, SULF2, C1QTNF6, NAGA, PLA2G4D, PPP2R1B, ZFR2, KHK, TRMO, PRG4, ABO, BTNL3, SLC22A5, TDRD9, HAL, SIRT6, TDRD7, ABCA2, ELMOD3, GIGYF2, CARMIL3, LANCL2, ALAD, GOLM1, SLC12A9, NXPE3, PCIF1, TMEM183A, MCF2L, CDON, RASEF, VPS8, RNF123, CCDC88B, METTL2B, KIF13A, SUDS3, CREB3, SGCA, RIPOR3, P3H3, EPS8L1, TONSL, TMC4, CHRNG, BICDL1, CGN, POGK, NBPF3, SLC35A3, GPAT2, CCDC154, GNL2, FAM153A, LRPPRC, FTSJ1, PARP14, VPS50, FBXW8, UBLCP1, SH3BP5, ZNF436, GMEB2, SCRIB, CYTH4, MAP3K3, DOCK9, VPS41, FRAT1, CRLS1, EPB41L4A, HK2, MRPS9, MTRR, GSDMD, CAPN12, VPS9D1, FERMT1, GSAP, LGI4, PIEZO1, CRMP1, MYO7A, SFI1, APIP, SCAND1, LEMD3, EXOSC10, TRMT10A, HPSE2, MOSPD2, FCHSD1, ADAT2, SPMIP9, TRRAP, C18orf54, PACS1, FTSJ3, POLRMT, FAH, SACK1H, GRM4, NUP107, TMEM39A, PLEC, DNAAF5, PEX6, ACTR8, LLGL2, DOC2B, PRMT8, CCHCR1, TBL3, COL18A1, NT5DC1, ARHGEF16, GPT, GLIPR1, FHIP2B, ARAP3, SKIC2, RASIP1, PSMD13, ABCC5, RASA3, OGFOD3, SLC7A5, C9orf43, PKD1L2, CHTF18, PNPLA7, CNKSR3, SLC6A7, MRE11, CPSF1, TFIP11, ZNF592, BRD2, ASB15, TINAG, SLC9A8, ERICH6, RAPGEF3, COQ7, ATXN3, ARHGEF40, PPP1R15A, ERAP1, ADCY4, ARHGEF19, SEMA3A, ACSM5, LINS1, COL5A3, MAP1LC3A, DAGLB, BPHL, SETD6, RIOX2, PARP10, ASAP1, RFNG, CNKSR1, CDH15, C2CD2, CDCA8, TSC1, STX2, PIK3R4, PPWD1, LPIN2, DNAJA4, CASP14, ODF4, LILRB2, ALDH16A1, METRN, SF3A2, INTS11, DDX55, ATP8B2, ZNF740, KRT24, HLA-C, NID1, NSUN4, PLEKHG3, ASB1, CTC1, HEATR1, MS4A12, PIF1, LPIN3, ODR4, SLC17A9, TMEM63A, BRIP1, CYP4F11, TNXB, DIDO1, TTC38, ACCS, MCM3AP, BAIAP2L2, MICAL3, TRAF1, PKHD1L1, SVEP1, FKBP15, SPEF1, DDX18, BTN2A2, TCERG1, A2ML1, CEP104, SSH3, CPNE1, PIM3, ADCY3, PHF20L1, THRAP3, PIBF1, ZNF609, ABCA8, ANKRD35, MEGF6, COMMD7, PLEKHN1, RIC8A, YEATS2, LRRC47, CYP4V2, FMNL1, MTG2, PZP, PIGO, ABCF3, LONP1, ASPSCR1, METTL17, PRPF4, IL3RA, PPP4R3B, PLEKHH2, NINL, STAG3, KMT2B, MAN2C1, MYCBPAP, ANPEP, SPATA31F3, MYH7B, COL5A1, EHMT1, NOP9, MIOS, PLPPR2, SNORC, SFXN2, TNFRSF4, XRCC1, IPPK, PRAM1, TNKS2, B4GALNT2, TGM5, TTI1, TMEM131, TROAP, EXT2, SPAG9, ANKS1A, SFXN3, TTC27, USP24, GFM2, BSPRY, ZNF205, FLT3, NACC2, CXCL16, DIP2B, TSPAN3, CTNS, PPP2R3B, RPGRIP1L, LGR6, RBM6, SFTPB, USP36, SEMA6C, NPHP4, MFN1, CLCN6, PIKFYVE, CELSR1, FIBP, LAMA5, KCTD19, NMT1, LRWD1, CAMKK2, SEC31B, TUBG2, TWF1, TNRC18, C1orf159, DPH1, AFG2B, IFT140, MTSS2, IQSEC3, BPGM, MAT1A, RIN1, HFE, SF3A3, TRIM47, GTPBP6, TUBGCP3, CHRNB1, C1QTNF2, GTF2I, IGHMBP2, CD83, ATP10A, ABCC8, STRIP2, OTUD6B, PFKP, CDC42BPG, ZNF577, TIMM21, GANC, TMEM86B, BCLAF3, CPAP, ARHGAP45, CENPU, NXN, ERCC2, ARFGAP3, RETREG2, NOL8, NQO2, SLC37A1, PRKCZ, PNLIPRP2, UBQLN1, SIRPB2, DDHD2, KRT31, VWA5A, FRMD1, MPDZ, FCRL5, TSNARE1, USP39, SYTL4, DNHD1, MAN1A1, DHFR, ATP23, ACO2, HK1, EXOC1, ATP7B, TCEA2, FCGBP, RGS9, GATAD1, CUL4A, CCDC28A, DCDC2, OGFR, SPTB, ARAP1, PADI1, SETDB2, SPTLC1, PIDD1, SMIM1, TPCN2, PAXX, ACTN3, COLGALT2, PI4KA, POLH, PADI4, REM2, TFB2M, MISP3, TMEM63C, ITIH4, SLFN5, HEATR3, DNAAF9, CFAP74, ACO1, LBR, RPAP1, ACAP1, DEPTOR, EPB41, CYP4F12, NPR2, SLC25A24, CYP3A5, IRAK2, C1orf167, PHIP, CLCNKA, KRR1, SLC13A4, RGL3, ODF2, SMC6, KLC3, ABTB2, SSRP1, CTTN, ZDHHC21, GALNS, UNC50, WASHC4, POLR1E, SEC24B, ICE2, AFF1, NAE1, ABCA6, FAM120B, MICAL1, BACE1, MYO5A, PYROXD2, R3HCC1L, ANKRA2, GSDMC, TAF9B, AFDN, MYH3, AGRN, COL4A5, WDR11, TMEM52, DOCK6, PRRC2C, UAP1L1, RRP15, DENND2D, ABCF2
